Paper: PMC11719826
Source: Rummagene, which extracts columns of genes from supplementary tables. Genes are given as human symbols even where the study used another organism, and not in the table's order.

Column: diagnostics-15-00060.nxml-Table_2-Child
Genes (6): C2, C3, C4A, C5, C6, C7

Column: diagnostics-15-00060.nxml-Table_4-Child
Genes (7): C2, C3, C4A, C5, C6, C7, PSMD1

Column: diagnostics-15-00060.nxml-Table_5-Robot_Non-Robotic-Therapeutic_Sessions
Genes (10): C12orf57, C2, C3, C4A, C5, C6, C7, C9, PSMD1, SUPT20H
